Paper: PMC9309364 (part 2 of 2)
Gene lists read by software from the paper's tables and supplementary files (Rummagene). Names were converted to human gene symbols, whatever the organism studied; row order is not kept.

Column: Data_Sheet_1.xlsx-supplementary_table_11-Unnamed_1
Caption: Europe. The original GWAS studies can be referred to as the publications presented in **Supplementary Table 1**  Click here for additional data file
Genes (165): AACS, AIMP2, AKAP10, ALDH2, APOBR, ARL17A, ARL3, ARPC5L, AS3MT, ATP2A1, ATXN2L, BABAM2, BAG2, BAG5, BEND6, C1QTNF7, C22orf23, C4A, CADM2, CALHM2, CAMTA1, CCDC25, CEP170, CKB, CLIC1, CLU, CNEP1R1, CNNM2, CNTLN, COQ5, COX6A1, CPEB2, CTSF, CYP17A1, CYP21A2, CYP2D6, CYP2D7, DAND5, DCLRE1C, DCXR, DDAH2, DDX39B, DPEP1, DRG2, EFCAB12, EIF3C, EIF3CL, EIF5A2, EMB, ERAP2, ERP29, ESCO2, FLOT1, FSCN1, GALNTL6, GOLGA1, GPSM1, HECTD4, HLA-B, HLA-DQA1, HLA-DQA2, HLA-DRB1, HSBP1, IL12RB1, IL27, IPO11, IPO8, ITGA4, KANSL1, KCNMB3, KCNS1, KIAA1191, KIAA1586, KLHL21, LAMC1, LAT, LGALS9B, LMBR1, LNPEP, LRP1B, LRRC37A2, MAP3K7CL, MAPKAPK5, MC1R, MED24, MFSD6, MITF, MNT, MSANTD1, MYO9B, NBN, NFATC2IP, NLRP2, NPC1, NPIPB6, NPIPB7, NPIPB9, NRXN2, NSF, NT5C1A, NT5C2, NUPR1, PCMTD1, PHF13, PIGQ, PNMA2, POLR2B, POLR3H, PPP1R13B, PPP6C, PRSS16, PSORS1C1, PTK2, PTN, RAB23, RABEP2, RASGRF2, REV3L, RGS12, RMC1, RNASE2, RNF180, RPLP0, RRP12, SACK1F, SAPCD2, SBK1, SCARA3, SDCCAG8, SDK1, SFXN2, SGF29, SH2B1, SHLD1, SIMC1, SLC43A2, SLC60A2, SMG6, SND1, SPIRE2, SPNS1, SRR, SULT1A1, SULT1A2, TAF5, TAMALIN, TBC1D19, TDRD9, TGFBRAP1, THAP3, THOC3, TMEM60, TOM1L2, TRIOBP, TUFM, UBE2E3, VASH2, WBP2NL, WNT3, WSCD2, ZFP28, ZNF184, ZNF471, ZNF501, ZNF598

Column: Data_Sheet_1.xlsx-supplementary_table_12-Unnamed_1
Caption: Europe. The original GWAS studies can be referred to as the publications presented in **Supplementary Table 1**  Click here for additional data file
Genes (1114): ABCA10, ABCC2, ABCC5, ABCG4, ABHD16A, ABT1, ACADS, ACBD4, ACE, ACP6, ACSF3, ACTN3, ACTR1A, ACTR1B, ACTR5, ACVR1B, ACYP1, ADAM12, ADAMTS6, ADARB1, ADGRA1, ADGRA2, ADGRL4, ADK, ADNP2, ADO, ADSL, AFAP1, AFG1L, AGAP4, AGPAT1, AIF1, AIRIM, AKAP10, AKR7L, AKT3, ALG10, ALG10B, ALG3, ALG5, ALKBH5, ALOX5, AMD1, AMH, AMT, ANKIB1, ANKK1, ANKRD36, ANKRD36B, ANKRD7, ANKS1A, ANO10, AP2M1, AP3B1, AP3M2, APOM, AREL1, ARHGAP1, ARHGAP15, ARHGAP19, ARHGEF25, ARHGEF38, ARHGEF7, ARID4B, ARL14EP, ARL17B, ARMC1, ARSB, ARVCF, ASAP1, ASCC3, ASTN1, ASXL3, ATF6B, ATP13A1, ATP2A2, ATP5MK, ATP6V1G2, ATRNL1, AUNIP, B3GAT3, B3GLCT, B4GALNT1, BAG5, BAG6, BAP1, BARD1, BAZ1B, BAZ2A, BBS1, BCAP29, BHMT, BLOC1S2, BMERB1, BMPER, BORCS7, BRD2, BRMS1, BSN, BSND, BTBD7, BTF3L4, BTN1A1, BTN2A1, BTN2A2, BTN3A1, BTN3A2, BTN3A3, BTNL2, C12orf43, C18orf54, C1GALT1, C1QTNF4, C1QTNF7, C1orf226, C2, C3orf62, C3orf70, C4A, C4B, C8orf74, CABP1, CACNA2D4, CALHM2, CALHM3, CAMKK2, CAMKV, CAPN12, CAPRIN2, CARD11, CASC3, CAST, CBL, CC2D2A, CCDC152, CCDC171, CCDC175, CCDC180, CCDC68, CCDC71, CCDC88B, CCDC91, CCDC92, CCDC93, CCDC9B, CCHCR1, CCS, CCSAP, CD276, CD40, CD8A, CDC123, CDC42BPA, CDC42BPB, CDC42EP5, CDH22, CDK18, CDK2AP1, CDSN, CELF4, CENPK, CEP85, CEP97, CFB, CGGBP1, CHCHD5, CHI3L2, CHMP2A, CHMP3, CHRNB1, CIAO1, CIMIP7, CISD3, CKB, CLDN16, CLIC1, CLIP2, CLNK, CLOCK, CLP1, CMC2, CNOT12, COA1, COA4, COA8, COG5, COL11A2, COL28A1, COMT, COPS9, COQ10B, COQ8A, CORIN, COX5B, COX8C, CPED1, CPN1, CPNE5, CPNE8, CPO, CPPED1, CRB1, CREB1, CSDC2, CSF3, CSKMT, CSMD3, CSNK2B, CTC1, CTNNA1, CTNNBL1, CTSC, CTSF, CTTNBP2, CWF19L1, CXADR, CYB561, CYB561D2, CYB5D1, CYP21A2, CYP4X1, CYP51A1, CYP7B1, CYRIB, DAG1, DALRD3, DAP, DCAF10, DCAF4L1, DCLK1, DDAH2, DDB1, DDB2, DDR1, DDX39B, DDX6, DENND1A, DENND1B, DGCR8, DHCR24, DHDDS, DHX38, DICER1, DIMT1, DIPK1A, DIPK1B, DIPK1C, DLGAP2, DLK1, DLST, DMGDH, DMWD, DMXL2, DNAAF9, DNAH10, DNAI4, DNAJC12, DNAJC24, DNM1, DNMBP, DPP3, DPT, DPYD, DPYSL4, DRD2, DRG2, DSC2, DSG3, DTD1, DTNBP1, DUSP1, DUSP29, DXO, DYNC1I2, DYNC2LI1, DYNLT5, DYSF, EGFL8, EGR2, EHHADH, EHMT2, EI24, EIF4E3, EIF4G3, EIF5, ELAVL2, EMILIN3, EML3, ENC1, EP300, EPB41L3, EPHB2, ERCC3, ERI1, ERP44, ESR2, ESRRB, ESYT2, ETFB, ETFDH, ETV7, EXT1, F2, FADS1, FADS2, FADS3, FAHD2B, FAM120A, FAM120AOS, FAM180B, FAM193A, FAM227A, FARS2, FASTKD5, FBRSL1, FBXL22, FBXL4, FBXL5, FBXO10, FBXO16, FDFT1, FEN1, FES, FGFBP3, FHIP2A, FHIP2B, FHIT, FIGN, FKBPL, FLOT1, FLRT1, FN3KRP, FNBP4, FNIP2, FOLH1, FOXP2, FRAT1, FRAT2, FREM1, FRMD3, FRMD8, FSCN2, FSD2, FUCA1, FUOM, FURIN, GADD45G, GALNT17, GALNT18, GALNT2, GAPVD1, GARNL3, GCM1, GGH, GGPS1, GHR, GINM1, GLB1, GLDN, GLE1, GLO1, GLS, GLT8D1, GLTP, GLYCTK, GMPPB, GNA12, GNAI2, GNAZ, GNL3, GNPDA2, GOLGA1, GOSR2, GPANK1, GPC6, GPD1L, GPNMB, GPR27, GPRC5C, GPX1, GRAP2, GRIK2, GRM8, GSDMA, GSDME, GSTCD, GTF2H4, GTF2I, GTF2IRD2, GUF1, H1-2, H2AC6, H2BC12, H2BC15, H3C12, H4C12, HACE1, HARS2, HBP1, HDGFL2, HERC4, HFE, HHEX, HIVEP1, HLA-A, HLA-B, HLA-C, HLA-DMA, HLA-DMB, HLA-DOA, HLA-DPA1, HLA-DPB1, HLA-DQA1, HLA-DRA, HLA-DRB1, HLA-F, HMGN2, HMGN4, HPS6, HSD17B6, HSD17B8, HSPA1B, HSPH1, HTR1D, HTR1F, HTT, HYAL1, ICAM5, IER3, IFT46, IFT81, IGIP, IGSF6, IGSF9B, IHO1, IK, IL15, IL23A, IL33, ILRUN, IMPA2, INA, INKA1, INPP4B, INPP5F, INSL5, INSYN1, INSYN2A, INTS5, IP6K1, IP6K3, ISLR2, ITGB6, ITIH1, ITIH3, ITIH4, ITPKB, ITPR3, IVD, JAK2, KANSL1, KATNA1, KBTBD2, KCNA4, KCNG2, KCNK17, KCNK5, KCNK7, KCNMB2, KCNQ4, KCNQ5, KCTD10, KCTD8, KDM2B, KDM4B, KDSR, KIAA1143, KIF15, KIF2A, KLC1, KLF12, KLF7, KLHDC8B, KLHL30, KMT5A, KNSTRN, KY, L3MBTL2, LAMP1, LARP6, LASP1, LATS1, LCORL, LEPR, LGALS3, LGALS9B, LGALS9C, LGSN, LILRB1, LIME1, LIN28B, LIN54, LIPH, LLGL1, LRCOL1, LRFN4, LRFN5, LRGUK, LRP4, LRP8, LRRC25, LRRC37A, LRRC8C, LRRFIP1, LSM4, LST1, LTA, LTBP2, LTBP3, LY6G5B, LY6G5C, LY6G6C, LY75, LYRM4, MAD1L1, MAEL, MAML3, MAN1A2, MAN2A1, MANEA, MAP2K1, MAP3K7, MAP9, MAPKAP1, MARK3, MASP1, MCMBP, MCUR1, MDFIC, MEAF6, MED19, MED24, MED8, MEGF9, METTL21A, METTL9, MEX3C, MFAP3L, MICA, MICB, MIEF2, MIER1, MLF1, MMAB, MNT, MOCS2, MORN3, MPHOSPH9, MPIG6B, MPPED2, MR1, MRC2, MRM2, MRPL11, MRPL17, MRPL48, MRPL9, MRPS33, MRTO4, MSANTD1, MSH5, MSL1, MSRA, MST1R, MTCH2, MTFR1L, MTHFD1, MTRFR, MUC3A, MUCL3, MUSTN1, MYBPC3, MYO15B, MYO18A, MYO3A, MYO5A, MYRF, MZF1, NAA11, NAA38, NAALADL1, NACA, NBAS, NCAM1, NCBP2, NCKIPSD, NDUFA2, NDUFAF3, NDUFS3, NECTIN3, NEGR1, NEIL2, NEK4, NEK6, NETO1, NEU1, NEURL2, NFAM1, NFE2L2, NFKBIL1, NFYC, NICN1, NINL, NKAPL, NKPD1, NME4, NME7, NMT2, NOL4L, NOTCH4, NOTO, NPC2, NPIPB3, NPIPB4, NPNT, NPTX2, NPY1R, NR1H3, NR2F1, NRDC, NT5C2, NT5DC2, NTAN1, NTNG1, NUAK2, NUCKS1, NUP160, NUP43, NUP50, NXPE3, NXT1, NYAP2, OBI1, OLFML2A, OR2B8, OR2H2, OR5AU1, ORMDL3, OSBPL3, OSTM1, OXGR1, P2RX3, P2RX4, P4HTM, PACSIN3, PAPPA2, PAQR3, PAQR7, PARP12, PBRM1, PBX2, PCDH10, PCDH9, PCDHA1, PCDHA10, PCDHA2, PCDHA3, PCDHA4, PCDHA5, PCDHA6, PCDHA7, PCDHA8, PCLO, PCMT1, PCMTD2, PDCD11, PDE7A, PDLIM4, PDP1, PDZD9, PEBP1, PFDN1, PGBD1, PGPEP1, PHACTR4, PHLDA2, PIF1, PIK3C3, PKIB, PLA2R1, PLAC8L1, PLCD3, PLCG1, PLCH2, PLCL1, PLEKHG3, PLGLB1, PM20D1, PNMT, PNRC2, POC1A, POGZ, POLI, POLR1E, POLR1H, POPDC3, POU3F3, POU6F2, PPID, PPP1CC, PPP1R11, PPP1R13B, PPP1R16B, PPP1R18, PPP1R36, PPP3CA, PPP3CC, PPP6C, PPT2, PPWD1, PRDM11, PRDM4, PRDM5, PRELID2, PRG2, PRKAR2A, PRKAR2B, PRKCA, PRKCD, PRMT6, PRORP, PROX1, PROX2, PROZ, PRR4, PRR5, PRRC2A, PRRT1, PRSS16, PRSS35, PRSS51, PRXL2B, PSEN1, PSEN2, PSMB4, PSMB7, PSMB9, PSMC3, PSMD3, PSME4, PSORS1C1, PSORS1C2, PTAR1, PTBP2, PTBP3, PTCH1, PTHLH, PTK7, PTPMT1, PTPRG, PTX3, QRICH1, QRICH2, QTGAL, RAB27B, RAB3B, RAB42, RABEPK, RABGAP1L, RALGPS1, RAMAC, RAP2A, RAPGEF2, RAPGEF4, RAPGEFL1, RAPSN, RASD2, RASGRP1, RASSF1, RASSF4, RASSF8, RBM12B, RBM20, RBM26, RBM6, RBMS2, RCC1L, RCE1, REEP1, RERE, RETNLB, RFTN2, RGS12, RGS17, RHOA, RHOBTB1, RIMS3, RLIG1, RNASE13, RNF123, RNF130, RNF157, RNF34, RNF5, ROM1, ROS1, RPA3, RPL4, RPRML, RPS6KL1, RRP7A, RSRC1, RTL10, RTN1, RTN4, RTN4R, RTN4RL1, RTN4RL2, RUFY2, RUMY2, SACK1F, SAMD3, SAMD4B, SAMD5, SANBR, SAPCD1, SAYSD1, SCAI, SCD5, SCG3, SCGB1D2, SCYL2, SDCBP2, SDK1, SEC22A, SEC31A, SELENBP1, SELENON, SEMA3F, SENP6, SENP7, SERPING1, SF3B1, SFMBT1, SFTA2, SFXN2, SGCD, SGIP1, SGPP2, SHLD3, SHMT1, SIL1, SIRT1, SKA3, SKIC2, SLAIN2, SLC10A5, SLC12A5, SLC1A7, SLC25A12, SLC25A17, SLC25A26, SLC25A28, SLC25A48, SLC27A5, SLC2A8, SLC30A9, SLC35C1, SLC39A13, SLC41A1, SLC43A1, SLC44A4, SLC4A9, SLC60A1, SLC66A2, SLC9A1, SLU7, SMCR8, SMG6, SMKR1, SNAPC1, SNAPC3, SNAPC5, SNCA, SNORC, SNX16, SOHLH2, SORBS3, SORCS3, SPAST, SPATA25, SPATA6, SPATS2L, SPCS1, SPMIP2, SPPL2B, SPPL3, SPRYD4, SPTBN2, SRA1, SREBF1, SRGAP3, SRSF9, SSC4D, SSRP1, ST6GALNAC3, ST8SIA5, STAM2, STARD6, STEAP1, STIMATE, STK17A, STK24, STMN1, STOML1, STUM, STX17, SUDS3, SUFU, SUGP2, SUSD1, SYN2, SYNDIG1L, SYNE2, SYNE3, SYVN1, TAFA1, TAL1, TANC2, TANGO2, TANK, TAP1, TAS2R10, TAS2R14, TAS2R20, TAS2R43, TAS2R46, TCAIM, TCF19, TCF4, TCTA, TCTN1, TDRD9, TDRKH, TEX29, TFAP2B, TGM4, THAP5, THAP9, THEM6, THUMPD3, TIPIN, TKT, TLR4, TM9SF3, TMCO6, TMEM106B, TMEM120B, TMEM123, TMEM161B, TMEM163, TMEM17, TMEM222, TMEM245, TMEM258, TMEM42, TMEM61, TMEM67, TNFAIP2, TNFSF12, TNIP2, TNKS2, TNRC6B, TNXB, TOP3A, TOP6BL, TOX2, TPRA1, TRAF3, TRAIP, TRAPPC13, TREH, TRHDE, TRIM23, TRIM27, TRIM33, TRIM38, TRMT10A, TRMT10C, TRMT112, TRMT61A, TRPT1, TRPV4, TSBP1, TSC22D1, TSNARE1, TSPAN5, TTC12, TTC39A, TTLL3, UBA7, UBALD2, UBASH3A, UBE3B, UBOX5, UBXN1, UGT8, UHRF1, UNC119B, UQCC2, UQCC3, URB1, URB2, USF3, USP19, USP24, USP4, VAMP2, VARS1, VARS2, VDAC2, VIPR2, VPS53, VPS8, VRK2, VSTM2A, VSTM2L, VWA5B2, VWA7, VWC2, VWDE, WASHC2C, WBP1L, WDR27, WDR38, WDR55, WDR5B, WDR6, WDR64, WDR73, WHR1, WIPI1, WNT3, WRN, XCL1, XRCC3, YIPF7, YLPM1, YPEL3, YPEL4, YTHDC2, ZAP70, ZBED11, ZBTB12, ZBTB20, ZBTB25, ZBTB45, ZBTB46, ZBTB48, ZBTB5, ZC2HC1C, ZC3H12D, ZC3H7B, ZCCHC2, ZDHHC21, ZDHHC24, ZDHHC5, ZDHHC8, ZFAND2B, ZFAND4, ZFP1, ZFYVE21, ZFYVE28, ZHX3, ZKSCAN3, ZKSCAN4, ZKSCAN7, ZKSCAN8, ZMAT2, ZNF132, ZNF165, ZNF184, ZNF197, ZNF215, ZNF22, ZNF24, ZNF304, ZNF322, ZNF324, ZNF35, ZNF391, ZNF396, ZNF408, ZNF445, ZNF446, ZNF462, ZNF497, ZNF501, ZNF502, ZNF543, ZNF584, ZNF638, ZNF660, ZNF718, ZNF770, ZNF860, ZSCAN12, ZSCAN16, ZSCAN18, ZSCAN23, ZSCAN31, ZSCAN9, ZWILCH, ZYG11B

Column: Data_Sheet_1.xlsx-supplementary_table_13-Unnamed_1
Caption: Europe. The original GWAS studies can be referred to as the publications presented in **Supplementary Table 1**  Click here for additional data file
Genes (228): A4GALT, ABCB9, ABHD6, ACADL, ACO2, ACP2, ADGRB3, ADH1B, ADH1C, ADH4, ADORA2B, AGBL2, ALKBH5, ANKK1, AP1AR, APOBR, ARHGAP27, ARL17A, ARL17B, ARL6IP4, ATP1B2, ATP2A1, B3GALNT1, BABAM2, BCAT2, BLID, BRIX1, C1QTNF4, C5AR1, CADM2, CARD8, CCDC134, CD109, CDC25C, CDK2AP1, CELF1, CEP135, CHADL, CKAP5, CLCNKA, CLCNKB, CLHC1, CNFN, CNPY4, CPS1, CRB2, CRHR1, CSDC2, CSTPP1, CUTA, CXCL17, DESI1, DHX40, DNAJA4, DRD2, DSTN, EBF3, EIF3C, EIF3CL, ELP1, EP300, ETFA, EXOG, FAM114A1, FAM180B, FBXL20, FCHSD2, FLRT3, FMNL1, FNBP4, FNDC4, FOLR3, FUT2, GCKR, GNB5, GOSR2, GPN1, GRIN2A, GRWD1, HEATR6, HMGCLL1, HPR, IFT80, IGF1R, IL17RE, IL27, IPO8, IZUMO1, KANSL1, KANSL1L, KCNJ14, KCNS3, KDELR3, KHDRBS2, KLHL5, KMT5A, KRTCAP3, L3MBTL2, LANCL1, LARP7, LAT, LCLAT1, LIF, LLGL1, LRPPRC, LRRC37A, LRRC37A2, MADD, MAMSTR, MANBA, MAPT, MEGF8, MEI1, MFSD6, MIEF1, MLXIPL, MPHOSPH9, MTCH2, MYBPC3, MYO15A, NCOR1, NDUFS3, NEMP2, NEUROG2, NFATC2IP, NFYC, NMD3, NPIPB6, NPIPB7, NPIPB9, NR1H3, NRBP1, NSF, NTN5, NUP160, NUPR1, OR7D2, PACSIN3, PDHB, PGPEP1L, PIK3CA, PITPNM2, PLCB1, PLEKHM1, PLGLB2, PMFBP1, PMM1, PNO1, POLR3H, POU5F1, PPM1G, PPP1R1B, PPP1R21, PRR11, PRRC2C, PSMC3, PTPMT1, PURG, PXK, RABEP2, RANGAP1, RAPSN, RASIP1, RELN, RFC1, RNF166, RPP14, RUVBL2, SACK1E, SAXO3, SBK1, SEC61A2, SEPHS2, SERINC5, SH2B1, SIL1, SLC25A17, SLC39A13, SLC39A8, SLC47A2, SMC4, SNRNP70, SNU13, SNX17, SPNS1, SPPL2C, SPTSSB, SRARP, SREBF2, STARD10, SUCO, SULT1A1, SULT1A2, SULT2B1, TBC1D22A, TBX6, TEF, TIFA, TMEM106B, TMEM126B, TMEM165, TMPRSS4, TNFRSF13C, TOMM20, TOP3A, TRAF3, TRIM59, TRMT44, TTC19, TTC6, TUFM, TULP2, UBE2Q2, UBP1, UGDH, UQCC6, WDR19, WDR41, WNT3, WNT9B, XPO6, XRCC6, ZC3H7B, ZGRF1, ZNF3, ZNF513, ZNHIT1, ZSWIM7

Column: Data_Sheet_1.xlsx-supplementary_table_14-Unnamed_1
Caption: Europe. The original GWAS studies can be referred to as the publications presented in **Supplementary Table 1**  Click here for additional data file
Genes (195): A4GALT, ACADL, ACO2, ACOX3, ACP2, ADH1B, ADH1C, ADORA2B, AGBL2, AP1AR, APOBR, ARHGAP27, ARL17A, ARL17B, ATP2A1, ATXN2L, BABAM2, BLID, BRIX1, C1QTNF4, CADM2, CARD8, CCDC134, CD109, CELF1, CEP135, CHADL, CKAP5, CLCNKA, CLCNKB, CLHC1, CNFN, CNPY4, CPS1, CRHR1, CSDC2, CSTPP1, CXCL17, CYBRD1, DESI1, DHX40, DNAJA4, DNM3, EBF3, EIF3C, EIF3CL, ELP1, EP300, ETFA, EXOG, FAM114A1, FAM180B, FIS1, FLRT3, FMNL1, FNBP4, FOLR3, FUT2, GABRA2, GCKR, GNB5, GOSR2, GPN1, GRWD1, HEATR6, IFT80, IGF1R, IL17RE, IL27, INPP1, ITIH2, IZUMO1, KANSL1, KANSL1L, KCNS3, KDELR3, KLHL5, KLK12, KRTCAP3, L3MBTL2, LANCL1, LARP7, LAT, LCLAT1, LIF, LLGL1, LRPPRC, LRRC37A, LRRC37A2, MACROD2, MADD, MAMSTR, MANBA, MAPT, MDH2, MEGF8, MEI1, MFSD6, MIEF1, MPHOSPH9, MTCH2, MTERF3, MYBPC3, MYO15A, NBL1, NCOR1, NDUFS3, NEMP2, NFATC2IP, NOSTRIN, NPIPB6, NPIPB7, NPIPB9, NR1H3, NRBP1, NSF, NTN5, NUP160, NUPR1, PACSIN3, PCCB, PCMTD2, PDHB, PDIA4, PGPEP1L, PIK3CA, PLEKHM1, PLGLB2, PMM1, PNO1, POLR3H, POU5F1, PPM1G, PRB1, PRRC2C, PSMC3, PTPMT1, PURG, PXK, RABEP2, RANGAP1, RAPSN, RASIP1, RELN, RFC1, RNF166, RPL18, RPP14, SACK1E, SAXO3, SBK1, SH2B1, SLC25A17, SLC39A13, SLC39A8, SLC9B1, SNU13, SNX17, SPNS1, SPPL2C, SPTSSB, STARD10, SULT1A1, SULT1A2, TAF3, TBC1D22A, TDG, TEF, TMEM106B, TMEM161A, TNFRSF13C, TOB2, TOMM20, TOP3A, TRIM59, TRMT44, TSC22D4, TTC19, TUFM, TULP2, UBP1, UGDH, UQCC6, WDR19, WNT3, WNT9B, XPO6, XRCC6, XYLB, ZC3H7B, ZGRF1, ZNF234, ZNF3, ZNHIT1, ZSCAN21

Column: Data_Sheet_1.xlsx-supplementary_table_15-Unnamed_1
Caption: Europe. The original GWAS studies can be referred to as the publications presented in **Supplementary Table 1**  Click here for additional data file
Genes (30): ABCA7, ADH1B, ADH6, C1QTNF4, CADM2, CEP57, CUTA, DRD2, EEF1AKMT1, FAM180B, FBXL20, FUT2, IZUMO1, KCNJ14, MAMSTR, MTMR2, NCAM1, NDUFC1, NDUFS3, NRBP1, NTN5, RAPSN, RASIP1, RELN, RFC1, RNF8, RRH, RUVBL2, SERAC1, SFXN2
